Paper: PMC2749457
Gene lists read by software from the paper's tables and supplementary files (Rummagene). Names were converted to human gene symbols, whatever the organism studied; row order is not kept.

Column: v1.xml-Table_1-Gene_Symbol
Genes (28): RPL17 CGRRF1 ZDHHC15 UGCG CRYM MT1H ANKRD2 SAMHD1 URGCP GARNL3 CEBPD SLC14A1 STEAP4 FKBP2 SMAD7 LDLRAD4 FCN3 MYC CEMIP2 TNNT3 MT4 PSMD5 KLF10 NAV1 SRPX AMY2B GADD45B KLHL13
